Paper: PMC10587923
Gene lists read by software from the paper's tables and supplementary files (Rummagene). Names were converted to human gene symbols, whatever the organism studied; row order is not kept.

Column: CAM4-12-19732-s002.docx-0-All_cases; CAM4-12-19732-s002.docx-0-DLBCL_NOS; CAM4-12-19732-s002.docx-0-GCB_type_NOS; CAM4-12-19732-s002.docx-0-non-GCB_type_NOS; CAM4-12-19732-s002.docx-0-PCNSL; and 3 more
Caption: 1 , 2 , 9 , 11 , 26 , 27 , 28 (Tables **S1**)  Table S1  Click here for additional data file
Genes (42): ARID1A, B2M, BCL10, BCL2, BCOR, BRAF, BTG1, CARD11, CCND3, CD58, CD79B, CIITA, EP300, ETV6, EZH2, FAS, GNA13, H1-2, H1-3, H1-4, ID3, IKBKB, IRF8, MEF2B, NFKBIA, NOTCH1, NOTCH2, PIM1, PRDM1, PRKCB, PTEN, PTPN1, RHOA, SGK1, SOCS1, STAT3, STAT6, TBL1XR1, TET2, TNFAIP3, TNFRSF14, TP53
